Source: Rummagene, which extracts columns of genes from supplementary tables. Genes are given as human symbols even where the study used another organism, and not in the table's order.

Genes (30): ADH1C, ADRA1B, ADRB2, AKT1, AR, BAX, BCL2, CASP3, CASP9, CHRM1, CHRM2, CHRM3, DPP4, GABRA1, GSTP1, HMOX1, HSP90AB1, JUN, MMP1, NR3C2, PGR, PPARG, PRSS1, PTGS1, PTGS2, RELA, RXRA, SCN5A, SLC2A4, VEGFA
Column: medi-102-e33593.nxml--Name
Caption: overlapping genes between the target genes of active compounds and liver fibrosis-related genes included PTGS**2**  Information on 30 core targetsPTGS2GABRA1PTGS1HSP90AB1PGRCHRM1PRSS1CHRM2CASP3DPP4ARNR3C2CHRM3JUNBCL2AKT1PPARGADRB2ADRA1BSCN5AHMOX1MMP1CASP9BAXVEGFARELARXRAADH1CSLC2A4GSTP1

Paper: PMC10118378
